Paper: PMC10987293
Source: Rummagene, which extracts columns of genes from supplementary tables. Genes are given as human symbols even where the study used another organism, and not in the table's order.

Column: supplementary_table_ii_mallard_cwad098.xlsx-Neu5Ac_N-glycosylation-Unnamed_19
Genes (12): ANPEP, EPCAM, FGG, SGCB, KNG1, MUC2, LUM, ITGB1, CDH17, SGCD, DAG1, APOH

Column: supplementary_table_ii_mallard_cwad098.xlsx-Neu5Ac_O-glycosylation-Unnamed_19
Genes (5): COL6A3, GOLM2, DAG1, FGB, COCH

Column: supplementary_table_ii_mallard_cwad098.xlsx-Man-phosphate-Unnamed_17
Genes (133): SLC44A1, SEMA5B, HEXB, FAM234A, LAMP2, SEL1L, MCOLN2, ITGAV, VSIG10, PRORP, STIM2, ACE2, USP7, MAMDC4, ITGB1, JCHAIN, PDZRN4, MMRN2, ITGB4, INSR, GXYLT1, TMTC4, COL1A1, P2RX4, STT3A, ITGA6, CDH17, EMB, CPO, SUN1, ALG9, FGL2, DPY19L4, CTSD, TOGARAM2, CD47, ST14, MIA3, H6PD, SORT1, CPE, BSG, GGH, MUC2, HS2ST1, ABCA2, STT3B, SLC9D1, EXT1, ENTPD5, ANP32A, CLPTM1L, PTK7, GLA, TSPAN8, PDE6C, TYW2, ST3GAL5, CDHR2, NUP210, POGLUT1, FUCA2, PRCP, ENPEP, ADAM10, SSR1, IGF2R, TMEM131, SUSD2, GUSB, THBS1, SLC15A1, SFRP2, TMX3, GHRHR, MAGT1, LIPA, SCARB2, SP2, HSP90B1, B3GNT3, NCLN, NCKAP1, CREG1, CD74, OGFOD3, ACAN, CTSH, CILP, NCSTN, MAN2B2, TMEM106B, MPEG1, UGGT2, ENPP6, IDS, THSD4, DAG1, CELSR1, UGT8, LUM, CSPG4, TMEM245, STS, CNTN2, SCNN1B, ITGA2, DUOX2, ATRN, PPL, PHF13, CCT3, ST6GALNAC1, ERAP1, ERLIN2, HEXA, SGCB, ACP2, ITGB3, PLOD1, LEMD2, MEP1B, COL6A3, LEMD3, FAP, APOB, SMPDL3A, PTCHD3, DCN, EPCAM, ITGAE, ANPEP, FAT1

Column: supplementary_table_iii_tufted_duck_cwad098.xlsx-Neu5Ac_N-glycosylation-Unnamed_19
Genes (20): BPIFB3, PSAP, C3, CPNE8, COL12A1, ATP1B1, IGFALS, C9, LUM, LAMC1, EPCAM, HRG, HPX, STK31, MUC2, FGG, VTN, APOB, CD63, ITGB4

Column: supplementary_table_iii_tufted_duck_cwad098.xlsx-Neu5Ac_O-glycosylation-Unnamed_20
Genes (40): XXYLT1, TMEM165, MGAT3, ST3GAL6, FGB, F2, DAG1, FN1, COCH, FBLN2, NUCB2, FAM3D, SLC9A1, GALNT6, GALNT2, POSTN, BPIFB3, MAN1B1, GOLM1, LYSMD3, COL12A1, ST6GALNAC1, GOLM2, GALNT12, FGFBP1, GOLIM4, GALNT17, FGA, TNFSF15, SGSH, TMEM87A, GPR107, GALNT7, MAN1A2, FETUB, MANEA, METTL2A, NIN, WDR90, QSOX1

Column: supplementary_table_iii_tufted_duck_cwad098.xlsx-Man-phosphate-Unnamed_17
Genes (286): CDHR3, PTPRF, CPD, ADA2, NUP210, MATR3, ACP2, LAMC1, ERBB3, CLCNKA, MALRD1, HSP90B1, MPZ, SLC44A1, LUM, CHL1, PAQR9, TNC, LGMN, ATRN, PLBD2, WNT5A, PRCP, ATG9A, ACAN, STT3B, IGF1R, DPEP1, ITGB3, IL4I1, SEL1L, LAMP3, ARHGEF3, CLPTM1L, SORL1, COL6A1, TASOR, NAGA, MAN2B2, PGAP1, SUN1, PLXNB2, ITGA1, THBS3, EPDR1, CD44, SERPINA10, HEXB, NCEH1, ADGRG7, GOLM2, ASPH, LAMB1, FGG, COL6A6, SORT1, LAMP1, ERAP1, TMEM245, ZNF518B, THSD7A, CREG1, CBLIF, SUMF2, CDHR2, RB1CC1, COCH, DCN, BPIFB3, CPO, TMEM181, TMX3, NIPAL3, PTCHD3, EMC1, ADGRG1, DAG1, SI, P3H1, SPINT1, SLC9A3, NCAPD2, RNF213, ATP1B1, TXNDC15, HEXA, MINPP1, CTSH, ANPEP, TMEM131, SEMA5B, THSD4, CILP, MCAM, POGLUT1, UGT8, MYO6, M6PR, CSPG4, NCKAP5L, APOB, LEMD2, ABAT, LRRN4, NRCAM, CD74, BCHE, PSAP, MUC2, PCYOX1, ASAH1, SUSD2, PLOD2, SLC39A14, CD63, SCNN1A, ITGB4, SEL1L3, LAMA2, HSPG2, TMEM259, ITGB6, SGCB, COL6A2, PLBD1, B3GLCT, SFTPC, CTSD, ERLIN2, NCSTN, LAMA4, MICALL2, EPCAM, POSTN, VSIG10, LY75, UGGT1, ABCA2, ITGB1, GAL3ST2, CTSC, SMPDL3A, TMPRSS2, HSPA13, MEP1B, FAP, TRIM65, PM20D1, ST6GALNAC1, POFUT2, ERMP1, CDH13, SGSH, DPY19L4, ECE1, LAMP2, OGFOD3, LMF2, GTPBP1, SIDT2, THBS1, CELSR1, STIM2, PIGT, CALU, HYOU1, ST3GAL5, JPH3, NPC1, ADAM10, GOLM1, NCLN, LAMB2, RPN2, CDHR5, ACE2, SSR1, VTN, LAMC2, MGAT3, SLC44A2, ENPEP, TPP1, ITPR2, PLOD1, COL6A3, DPP4, GGT1, CTSL, STT3A, LRP1B, DKK3, SEMA3B, MST1R, MTTP, CACNA2D2, ATXN7, PCYOX1L, ERO1A, RPL35A, TWNK, LAMA5, MPEG1, NPR1, JCHAIN, ITGA3, COLGALT2, ITGA2, CD3E, PPT1, ELAPOR1, DDOST, CDC50A, ITGAV, TCTN1, LRP1, ITGAE, MATN1, SUMF1, POMT2, SCNN1B, MMEL1, PRSS57, GAA, TGM2, DDX18, GXYLT1, ACE, MELTF, LEMD3, CHPF, STS, GGT7, SCARB2, MIA3, H6PD, GNS, CNTN2, MPZL2, TMIGD1, ITPRIP, RPN1, GBA1, ADRA1D, GLA, ASZ1, CTSA, FAT1, PDGFRB, BSG, TMEM106B, ENPP6, WFS1, HS2ST1, SERPINI1, MCRS1, IGF2R, CDH17, PIGN, MIA2, CDH26, NARF, LIPA, ITGA7, TSPAN8, NECTIN1, GDPD2, LRPAP1, TMTC3, ITGA6, COPS7B, ENG, TAPBPL, NT5E, SSR2, SLC15A1, INSRR, FUT6, PDE6C, ANAPC1, COL12A1, TMTC4, ADGRF5, INSR, GLMP, GGH

Column: supplementary_table_iv_chicken_cwad098.xlsx-Neu5Ac_N-glycosylation-Unnamed_19
Genes (47): BPIFB6, IGLL1, APOB, SERPING1, PSAP, KNG1, COL12A1, HRG, C8A, CENPF, CFH, AHSG, THY1, ITIH3, LUM, CD3D, LAMB1, COL6A2, ITGB1, MRC2, CD55, F2, SERPIND1, SERPINC1, PLG, ORM1, AOC3, TM9SF3, LRP1, CD59, FGA, C4A, MMRN2, CFI, CD47, CD34, ALB, A2M, C1R, VTN, CP, FETUB, APOH, LAMA4, FGB, CPB2, LAMP1

Column: supplementary_table_iv_chicken_cwad098.xlsx-Neu5Ac_O-glycosylation-Unnamed_19
Genes (29): MAN1B1, FN1, FGA, CD55, C7, FBLN2, SLC4A7, QSER1, COCH, CRELD2, GOLM1, CD44, KNG1, EMILIN2, COL12A1, DAG1, CHGA, GALNT12, TESK1, UNK, MRC2, EMCN, SDC2, TMEM165, CD99, F2, GPC6, FGB, MAN1A2

Column: supplementary_table_iv_chicken_cwad098.xlsx-Man-Phosphate-Unnamed_17
Genes (242): PHF13, LEMD2, CTSV, GPR107, ASPH, SSR2, EFNA5, UGT8, MXRA8, LCT, ERLIN1, SORL1, ACP2, SSR1, SEL1L3, CD44, VTN, MAN2A1, ISLR, CDHR5, COMP, GGT7, TOR1A, SPARCL1, FKBP10, PSAP, H6PD, DCHS1, CTSD, CARD11, GRAMD1C, ALG9, GZMA, AXL, THBS1, LAMP1, CATSPER4, ITPRIP, STK3, KCNE3, GABRP, PM20D1, SI, DKK3, MPEG1, PON2, PCYOX1, VWF, ALPI, EOGT, LIPI, B3GLCT, CPE, ORM1, ERO1A, DCN, TNC, PLBD2, CLCNKB, ENPP3, SERPINH1, ARHGEF9, RPN2, SCARB1, LAMA5, TMIGD1, MGAM, TPP1, SUN1, C20orf173, COLEC12, SEMA4G, SEL1L, ADGRG6, DPP7, MEP1A, ITGB2, JCHAIN, GOLM1, HSPA13, LAMA4, ATP1B1, PCYOX1L, ERBB3, IGF2R, SFTPA2, PIGR, LOC102724197, TMEM231, C6orf89, FGL2, SEMA5B, GOLM2, BTD, PDGFRB, GPA33, STRN, CSPG4, GUSB, BTN3A3, C4A, APOB, DPP4, NOX1, CTSZ, ITGB4, LAMB1, ARSK, DPEP1, ST3GAL5, ERAP1, F8, SIL1, VEGFD, SERPINA10, MME, STIM2, CPO, CTSC, SUMF2, HEXA, PTPRC, SPECC1, HEXB, A2M, ST14, CDHR3, TMEM245, GAA, SGSH, COL12A1, TCTN1, CLN5, CPXM2, DPY19L4, PIGN, INSR, CDHR2, MTTP, CLPTM1L, CDH1, OGFOD3, CD74, LAMA2, PIGT, COL6A3, ATRN, ACE2, ANPEP, FAP, LRP1, CTSH, PON1, ADGRG7, PLXNB2, GLMP, TMEM181, ELAPOR1, LAMA3, ITGA1, ADA2, FAT1, COL6A1, EFCAB14, TMX3, LMF2, LNPEP, LEMD3, GNS, MGAT3, ADAMTSL3, NCLN, ASAH1, LPO, ACAN, SLC15A1, UGT1A1, CDCP1, MELTF, CNTNAP1, FOLH1, TMPRSS2, COL2A1, HYOU1, CREG1, BSG, PCBP2, ITGA6, MEP1B, IGF1R, SUSD2, PLOD2, PGAP1, GGH, ITGAV, NUAK2, HSP90B1, B3GNT3, CUBN, EMC1, CD28, STT3B, TXNDC11, ENPP6, CLCA2, ENPEP, SPINK7, ITGA7, DDX11, MIA3, CHST9, ITIH3, RAMP2, NCSTN, SLC12A4, ERBB2, GZMK, LUM, PLBD1, NSD1, IGLL1, ITGB1, TMEM131, MAN2B2, CDH17, DAG1, LRPAP1, CTSA, EMB, TMTC3, BCHE, SORT1, FUCA2, AOC3, COL6A2, PTPRF, NPC1, NPTN, CD3D, GXYLT1, NUP210, UGT2A1
